Paper: PMC11142279 (part 1 of 6)
Gene lists read by software from the paper's tables and supplementary files (Rummagene). Names were converted to human gene symbols, whatever the organism studied; row order is not kept.

Column: media-6.xlsx-Sheet1-Gene_name
Genes (1411): AAK1, AARS1, ABAT, ABCA2, ABCA3, ABHD12, ABI2, ABLIM2, ABR, ACADVL, ACAP3, ACO2, ACOT7, ACSL3, ACTB, ACTG1, ACTN1, ACTN4, ACTR1A, ACTR2, ADAM11, ADAP1, ADAR, ADCY1, ADD1, ADD2, ADD3, ADGRB2, ADGRB3, ADGRG1, ADGRL1, ADGRL3, AGAP1, AGAP3, AGBL4, AK5, AKAP11, AKAP6, AKAP8L, AKT3, ALDOC, ALKBH5, AMPH, ANK2, ANKH, ANKS1B, ANXA6, AP1M1, AP2A2, AP2B1, AP2M1, AP2S1, APBA2, APBB1, APC2, APLP1, APLP2, APMAP, APOD, APOE, APOL2, APP, AQP4, ARF1, ARF3, ARF5, ARHGAP21, ARHGAP26, ARHGAP35, ARHGDIA, ARHGDIG, ARHGEF12, ARHGEF4, ARHGEF7, ARHGEF9, ARL2, ARL6IP1, ARL6IP5, ARL8B, ARLN, ARNT2, ARPC4, ARPP19, ARPP21, ASIC2, ASPH, ASPNAT, ATCAY, ATF4, ATL1, ATN1, ATP1A1, ATP1A2, ATP1A3, ATP1B1, ATP1B2, ATP2A2, ATP2B1, ATP2B2, ATP2B4, ATP5F1A, ATP5F1B, ATP5F1D, ATP5F1E, ATP5IF1, ATP5MC1, ATP5MC2, ATP5MC3, ATP5ME, ATP5MF, ATP5MG, ATP5MJ, ATP5MK, ATP5PF, ATP5PO, ATP6AP1, ATP6AP2, ATP6V0A1, ATP6V0B, ATP6V0D1, ATP6V0E2, ATP6V1A, ATP6V1B2, ATP6V1C1, ATP6V1D, ATP6V1E1, ATP6V1F, ATP6V1G2, ATP6V1H, ATP8A1, ATP8A2, ATP9A, ATRNL1, ATRX, ATXN10, ATXN7L3, ATXN7L3B, AUP1, AURKAIP1, AUTS2, B3GAT1, B4GAT1, BAALC, BAG6, BAIAP2, BAIAP3, BASP1, BBLN, BCAP31, BCAS1, BEX1, BEX2, BEX3, BEX4, BEX5, BIN1, BLCAP, BLOC1S1, BMERB1, BMPR2, BNIP3, BNIP3L, BRSK1, BRSK2, BRWD1, BSCL2, BSG, BSN, C12orf57, C14orf132, C1orf115, C1orf216, CA11, CABP1, CACNA1A, CACNA1B, CACNA1C, CACNA2D1, CACNA2D3, CACNB2, CACNG8, CACYBP, CADM2, CADM3, CADPS, CALM1, CALM2, CALM3, CALR, CALY, CAMK1D, CAMK2A, CAMK2B, CAMK2D, CAMK2G, CAMK2N1, CAMKK1, CAMKK2, CAMKV, CAMSAP2, CAMTA1, CAMTA2, CANX, CAP2, CAPNS1, CAPZB, CASKIN1, CBX6, CCDC85B, CCDC88A, CCDC92, CCK, CCM2, CCNI, CCT3, CCT7, CCT8, CD47, CD59, CD63, CD99L2, CDC37, CDC42, CDC42SE2, CDC50A, CDH13, CDIP1, CDIPT, CDK14, CDK5R1, CDK5R2, CDKL5, CELF1, CELF2, CELF4, CELF5, CELSR2, CEND1, CFL1, CHCHD10, CHCHD2, CHD5, CHGA, CHGB, CHL1, CHN1, CHRM3, CHST1, CIRBP, CIT, CKB, CLASP2, CLCN4, CLDN11, CLDN5, CLDND1, CLIP3, CLPTM1, CLSTN1, CLSTN3, CLTA, CLTB, CLTC, CLU, CMIP, CNBP, CNKSR2, CNP, CNRIP1, CNTN1, CNTN2, CNTNAP2, COPA, COPRS, COPS9, COX4I1, COX5A, COX5B, COX6A1, COX6B1, COX6C, COX7A1, COX7A2, COX7A2L, COX7B, COX7C, COX8A, COXFA4, CPE, CPEB3, CPEB4, CPLX1, CPLX2, CPT1C, CREG2, CRIP2, CRMP1, CRTC1, CRYAB, CSDE1, CSMD1, CSNK1A1, CSNK1E, CSRNP3, CSRP1, CTIF, CTNNA2, CTSB, CTSD, CTSF, CTXN1, CUTA, CX3CL1, CXXC5, CYC1, CYCS, CYFIP2, CYRIA, CYRIB, DBI, DCLK1, DCLK2, DCTN1, DCTN2, DDAH1, DDB1, DDX17, DDX24, DDX5, DDX6, DGCR2, DGKZ, DHCR24, DHX30, DIP2B, DIRAS1, DIRAS2, DKK3, DLG1, DLGAP1, DLGAP2, DLGAP4, DMD, DMTN, DNAJA1, DNAJB2, DNAJC5, DNAJC6, DNER, DNM1, DNM1L, DOC2A, DOCK3, DPP10, DPP6, DPP7, DPYSL2, DSCAM, DSE, DST, DSTN, DTNA, DTNB, DYNC1H1, DYNC1I1, DYNC1LI2, DYNLL1, DYNLL2, DYNLRB1, EDF1, EDIL3, EEF1A1, EEF1A2, EEF1D, EEF1G, EEF2, EFHD1, EFR3A, EID1, EIF1, EIF1AX, EIF3K, EIF4A2, EIF4G2, EIF5, ELAVL2, ELAVL3, ELAVL4, ELMO1, ELOB, ENC1, ENO1, ENO2, ENSA, ENTPD6, EPB41L1, EPB41L2, EPB41L3, EPHA4, EPHB6, ERBB4, ERBIN, ERC2, ERI3, ETS2, EVL, FAIM2, FAM107A, FAM131A, FAM168B, FAM171B, FAM217B, FAM219A, FASN, FBXL16, FBXL17, FBXO2, FBXO44, FBXW7, FEM1B, FEZ1, FGF12, FGF14, FGFR3, FHL1, FIS1, FKBP1A, FKBP2, FKBP8, FLOT1, FLRT2, FMN2, FMNL2, FOXO3, FOXP1, FRMD4A, FRMD5, FRMPD4, FRRS1L, FSCN1, FTH1, FTL, FUS, FXYD6, FXYD7, G3BP2, GABARAP, GABARAPL1, GABARAPL2, GABBR1, GABBR2, GABRA1, GABRB2, GABRB3, GABRD, GABRG2, GADD45GIP1, GALNT17, GALNT9, GAP43, GAPDH, GAS7, GDA, GDI1, GDI2, GFAP, GFOD1, GHITM, GIT1, GJA1, GLS, GLUL, GNAO1, GNAQ, GNAS, GNB1, GNB2, GNB5, GNG3, GOLM1, GOT1, GOT2, GPC1, GPI, GPM6A, GPM6B, GPR155, GPR162, GPRASP1, GPRC5B, GPS1, GPS2, GPX1, GPX4, GRAMD1B, GRB2, GRIA1, GRIA2, GRIA3, GRIA4, GRIN1, GRIN2A, GRINA, GRM3, GRM5, GSN, GUCY1B1, GUK1, H1-10, H2AZ2, H3-3B, HABP4, HACD3, HAGH, HCFC1R1, HDGFL3, HECTD4, HERC1, HFM1, HIGD1A, HINT1, HIPK2, HK1, HLA-B, HLA-E, HLF, HMGB1, HNRNPA1, HNRNPA2B1, HNRNPA3, HNRNPDL, HNRNPK, HNRNPU, HNRNPUL2, HOPX, HPCA, HPCAL1, HPCAL4, HS6ST3, HSBP1, HSP90AA1, HSP90AB1, HSP90B1, HSPA12A, HSPA13, HSPA5, HSPA8, HSPA9, HSPB1, HSPE1, HSPH1, ID2, IDS, IFITM2, IFITM3, IGFBP7, IGSF8, IL1RAPL1, INA, INF2, INPP5F, IP6K1, IPCEF1, IQCJ-SCHIP1, IQSEC1, IRS2, ISCU, ITFG1, ITM2B, ITM2C, ITPK1, ITPKB, ITPR1, JMJD1C, JPH4, JUND, KALRN, KAZN, KBTBD11, KCNAB2, KCNB1, KCNC2, KCND3, KCNIP4, KCNJ3, KCNMA1, KCNMB4, KCNQ2, KCNQ3, KCNQ5, KCTD16, KCTD2, KHDRBS3, KIAA0513, KIAA0930, KIAA1191, KIAA1549L, KIDINS220, KIF1A, KIF1B, KIF21A, KIF3A, KIF3C, KIF5A, KIF5C, KIFAP3, KIFC2, KLC1, KLHDC3, KMT2A, KNDC1, LAMP1, LAMP2, LAMTOR4, LANCL1, LARGE1, LARP1, LDB2, LDHA, LDHB, LGALS1, LGI3, LINGO1, LMO3, LMO4, LMTK1, LONRF2, LRIG1, LRP1, LRP1B, LRPAP1, LRRC4C, LRRC7, LRRTM4, LSAMP, LUC7L, LY6E, LY6H, LYNX1, LZTS3, MACF1, MACROD2, MACROH2A1, MADD, MAG, MAGED1, MAGED2, MAGI2, MAL, MAP1A, MAP1B, MAP1LC3A, MAP1LC3B, MAP2, MAP2K1, MAP2K2, MAP2K4, MAP4K4, MAP7D1, MAPK1, MAPK10, MAPK3, MAPK8IP2, MAPK8IP3, MAPK9, MAPRE2, MAPRE3, MAPT, MARCHF6, MARCKS, MARCKSL1, MAST3, MATR3, MAZ, MBOAT7, MBP, MCF2L, MDH1, MDH2, MEF2C, MEF2D, METTL26, MGLL, MGST3, MICAL2, MICOS10, MICOS13, MIF, MLC1, MLF2, MLLT11, MOAP1, MOBP, MORF4L1, MORF4L2, MPHOSPH8, MPRIP, MRFAP1, MRFAP1L1, MRPL41, MRPS21, MRTFB, MT-ATP6, MT-ATP8, MT-CO1, MT-CO2, MT-CO3, MT-CYB, MT-ND1, MT-ND2, MT-ND3, MT-ND4, MT-ND4L, MT-ND5, MT-ND6, MT1E, MT1X, MT2A, MTCH1, MTPN, MTURN, MYCBP2, MYL12B, MYL6, MYL6B, MYO5A, MYT1L, MZT2A, MZT2B, NAA38, NACA, NALF1, NAP1L1, NAP1L2, NAP1L3, NAP1L4, NAPA, NAPB, NAT14, NAV3, NBEA, NBL1, NCALD, NCAM1, NCAM2, NCAN, NCDN, NCKAP1, NCKIPSD, NCOA7, NCOR2, NCS1, NDFIP1, NDFIP2, NDRG1, NDRG2, NDRG3, NDRG4, NDUFA1, NDUFA10, NDUFA11, NDUFA13, NDUFA2, NDUFA3, NDUFA5, NDUFAB1, NDUFB1, NDUFB10, NDUFB11, NDUFB2, NDUFB4, NDUFB7, NDUFB8, NDUFB9, NDUFC1, NDUFC2, NDUFS1, NDUFS2, NDUFS3, NDUFS5, NDUFS6, NDUFS7, NDUFV1, NECAB1, NEDD8, NEFL, NEFM, NEGR1, NELL2, NENF, NEUROD2, NFASC, NFE2L1, NFIA, NFIB, NGEF, NICOL1, NISCH, NKAIN2, NLRP1, NME1, NME1-NME2, NMNAT2, NMT1, NOVA1, NPAS3, NPDC1, NPTN, NPTX1, NPTXR, NR2F1, NRCAM, NRG3, NRGN, NRN1, NRSN2, NRXN1, NRXN2, NRXN3, NSF, NSG2, NTM, NTRK2, NTRK3, NUAK1, NUCKS1, NUCLEOLIN, NUDC, NUDCD3, NUDT3, NUDT4, OAT, OAZ1, OCIAD1, OGA, OGDH, OLFM1, OPCML, OPTN, OSBPL1A, OTUB1, OXR1, P4HTM, PACS2, PACSIN1, PAFAH1B1, PAFAH1B2, PAK1, PAK3, PALM, PARK7, PBX1, PCBP1, PCBP2, PCDH7, PCDH9, PCDHGA1, PCLO, PCMT1, PCSK1N, PDE1A, PDE2A, PDE4B, PDE4D, PDP1, PDXK, PDZD2, PDZD4, PEA15, PEBP1, PEG3, PER1, PEX5L, PFDN2, PFDN5, PFKL, PFKP, PFN2, PGBD5, PGK1, PGM2L1, PGRMC1, PHACTR1, PHPT1, PHYHIP, PHYHIPL, PI4KA, PIK3R1, PIN1, PINK1, PIP4K2A, PIP4K2B, PITHD1, PITPNC1, PJA2, PKD1, PKM, PKP4, PLCB1, PLD3, PLEKHA5, PLEKHB1, PLEKHB2, PLEKHM2, PLP1, PNKD, PNMA1, PNMA2, PNMA8A, PNMA8B, PNPLA6, POLR2I, POLR2L, PPFIA2, PPFIA3, PPIA, PPM1K, PPP1CB, PPP1R1B, PPP2CA, PPP2CB, PPP2R1A, PPP2R2C, PPP3CA, PPP3CB, PPP3R1, PRDX1, PRDX2, PRDX5, PREPL, PREX1, PRKACA, PRKACB, PRKAR1A, PRKAR1B, PRKCA, PRKCB, PRKCE, PRKCZ, PRNP, PRPF19, PRPF8, PRRC2B, PRRT2, PRUNE2, PRXL2A, PSAP, PSD, PSD3, PSIP1, PSMA7, PSMB1, PSMB4, PSMB5, PSMC3, PSMC5, PSMD3, PSMD4, PTGDS, PTGES3, PTK2, PTK2B, PTMA, PTMS, PTN, PTOV1, PTP4A2, PTPA, PTPRF, PTPRG, PTPRN, PTPRN2, PTPRS, PTPRT, PUM1, PYGB, QDPR, QKI, R3HDM1, RAB11A, RAB11B, RAB11FIP4, RAB2A, RAB3A, RAB3C, RAB40B, RAB6A, RAB6B, RABAC1, RABGAP1, RABGAP1L, RABL6, RAC1, RALYL, RAMP1, RAN, RANGAP1, RAP1GAP, RAPGEF2, RAPGEF5, RASD1, RBFOX1, RBFOX2, RBFOX3, RBX1, RCAN2, RCN2, RDH11, REEP2, REEP5, RETREG2, REX1BD, RGS4, RGS7, RHBDD2, RHEB, RIMS2, RIMS3, RNASEK, RNF11, RNF130, RNF145, RNF187, RNF220, RNPS1, ROBO2, ROCK2, ROGDI, ROMO1, RORA, RPH3A, RPL10, RPL11, RPL12, RPL13A, RPL14, RPL15, RPL18, RPL19, RPL21, RPL23, RPL23A, RPL24, RPL26, RPL27A, RPL28, RPL3, RPL30, RPL31, RPL32, RPL34, RPL35, RPL35A, RPL36, RPL36A, RPL37, RPL37A, RPL38, RPL4, RPL5, RPL6, RPL7, RPL7A, RPL9, RPLP1, RPLP2, RPRD1A, RPS10, RPS11, RPS12, RPS13, RPS14, RPS15, RPS16, RPS17, RPS18, RPS19, RPS20, RPS21, RPS23, RPS24, RPS26, RPS27, RPS27A, RPS28, RPS29, RPS4X, RPS5, RPS6, RPS6KA2, RPS8, RPS9, RPSA, RRAGA, RTL8C, RTN1, RTN3, RTN4, RUFY3, RUNDC3A, RUSC2, RYR2, S100A6, S100B, SAMD8, SAP18, SARAF, SASH1, SCAMP5, SCAND1, SCARB2, SCD, SCD5, SCG3, SCG5, SCN1B, SCN2A, SCN2B, SCN3B, SCN8A, SCOC, SCRN1, SCYL1, SEC62, SELENOH, SELENOM, SELENOP, SELENOW, SEPTIN3, SEPTIN4, SEPTIN5, SEPTIN7, SEPTIN8, SERF2, SERINC1, SERINC3, SERPINE2, SERPINI1, SESN1, SESN3, SEZ6L2, SGTA, SH3BGRL3, SH3GL2, SH3GLB2, SHTN1, SIK3, SIPA1L1, SIRPA, SIRT2, SKP1, SLC12A5, SLC17A7, SLC1A2, SLC1A3, SLC22A17, SLC24A2, SLC25A3, SLC25A4, SLC25A6, SLC38A2, SLC39A10, SLC44A1, SLC4A10, SLC6A1, SLC6A17, SLC6A7, SLC8A1, SLC8A2, SLC9A6, SLCO5A1, SLIRP, SMAP2, SMARCA2, SMYD3, SNAP25, SNAP91, SNCA, SNCB, SNCG, SNN, SNRNP70, SNRPD2, SNRPN, SNTG1, SNU13, SNX3, SOBP, SOD1, SOD2, SORBS1, SORL1, SORT1, SPARCL1, SPCS1, SPIN1, SPINT2, SPOCK1, SPOCK2, SPP1, SPPL3, SPRYD3, SPTAN1, SPTBN1, SPTBN4, SQSTM1, SRCIN1, SREBF2, SRGAP3, SRI, SRP14, SRPK2, SRSF5, SSBP3, SSU72, ST13, ST8SIA3, STARD7, STAU2, STK25, STMN1, STMN2, STMN3, STMN4, STOML1, STUB1, STX1A, STX1B, STXBP1, STXBP5L, SUB1, SUGP2, SULT4A1, SUMO2, SUMO3, SUN1, SUN2, SUPT6H, SV2A, SV2B, SYBU, SYN1, SYN2, SYNE1, SYNGR1, SYNGR3, SYNJ1, SYNPO, SYNPR, SYP, SYT1, SYT11, SYT13, SYT4, SYT7, TACC1, TAFA5, TAGLN3, TANC2, TAOK1, TAX1BP1, TBCB, TBR1, TCEA2, TCEAL2, TCEAL4, TCF25, TCF4, TEF, TENM2, TERF2IP, TF, TGOLN2, THRA, THRB, THY1, TIMP2, TIMP3, TLE5, TLN2, TM2D3, TM9SF2, TMA7, TMEM130, TMEM132A, TMEM132B, TMEM151B, TMEM160, TMEM245, TMEM259, TMEM59, TMEM59L, TMEM9, TMOD2, TMSB10, TMSB4X, TMT1A, TMX4, TNK2, TNPO2, TNR, TNRC6A, TNRC6B, TOLLIP, TOM1L2, TOMM20, TOMM7, TPD52, TPD52L2, TPI1, TPM3, TPPP, TPRG1L, TPT1, TRIM2, TRIM37, TRIM44, TRIM9, TRIO, TRIR, TRMT112, TSC22D1, TSC22D3, TSC22D4, TSPAN3, TSPAN5, TSPAN7, TSPYL1, TSPYL2, TSPYL4, TTBK2, TTC3, TTC9B, TTLL7, TTYH1, TUBA1A, TUBA1B, TUBA4A, TUBB, TUBB2A, TUBB4A, TUBB4B, TUFM, TXN, TYRO3, UBA1, UBA52, UBB, UBC, UBE2B, UBE2D3, UBE2K, UBE2L3, UBE2M, UBE2V2, UBL5, UBQLN2, UBXN6, UCHL1, UNC13A, UQCR10, UQCR11, UQCRB, UQCRC1, UQCRH, UQCRQ, UROS, USF2, USP11, USP22, VAMP2, VAPA, VCP, VDAC1, VDAC3, VIM, VPS28, VPS35, VPS4A, VSNL1, VSTM2L, VXN, WAC, WASF1, WASL, WBP2, WDR47, WDR82, WIPF2, WNK1, WWOX, XRCC6, YPEL3, YPEL5, YWHAB, YWHAE, YWHAG, YWHAH, YWHAQ, YWHAZ, ZBTB18, ZBTB20, ZBTB7A, ZEB2, ZER1, ZFAND5, ZFTRAF1, ZMAT3, ZMYND8, ZNF428, ZNF483

Column: media-7.xlsx-L4_Severe_vs_Moderate-Gene_name
Genes (135): ADCY2, ADGRB3, ADGRL3, AGAP1, AGBL4, AHCYL1, ANKS1B, AQP4, ARHGEF12, ASIC2, ATP1A2, ATXN1, AUTS2, BCAS3, CACNA1A, CACNA2D3, CADM1, CADM2, CAMTA1, CLDN5, CNTNAP2, CSMD1, CTNNA2, CTNND2, DLG2, DMD, DOCK4, DPP10, DSCAM, DTNA, ELAVL3, ERBIN, ERC2, FAM107A, FGF14, FMN2, FOXP1, FRMD4A, FRMD5, FTL, GFAP, GJA1, GLUL, GPM6B, GPRC5B, HIPK2, HLA-E, HSP90AA1, HSPB1, IFITM2, IFITM3, IGFBP7, IL1RAPL1, IQCJ-SCHIP1, ITPKB, JMJD1C, KAZN, KCNIP4, LRP1B, LRRTM4, LSAMP, MACF1, MACROD2, MAGI1, MAGI2, MAP4K4, MBP, MKLN1, MOBP, MT-ATP6, MT-ATP8, MT-CO1, MT-CO2, MT-CO3, MT-CYB, MT-ND1, MT-ND2, MT-ND3, MT-ND4, MT-ND4L, MT-ND5, MT-ND6, NALF1, NAV3, NCAM2, NCOA1, NDRG2, NEBL, NFIA, NFIC, NKAIN2, NLGN1, NPAS3, NRG3, NRXN3, NTM, OPCML, PCDH9, PDE4D, PHACTR1, PITPNC1, PLEKHA5, PPP2R2B, PTK2, PTPRD, QKI, R3HDM1, RABGAP1L, RALYL, RBFOX1, RERE, RIMS2, ROBO2, RORA, RYR2, SASH1, SIK3, SLC1A2, SLC1A3, SLC44A1, SLCO5A1, SMYD3, SNTG1, SORBS1, SPTBN4, SREBF2, SRGAP3, STXBP5L, TENM2, TNRC6A, TNRC6B, TUBB2B, VIM, WWOX, ZBTB20

Column: media-7.xlsx-L1_NA_vs_Moderate-Gene_name
Genes (412): ABAT, ABHD12, ABLIM1, ABR, ACADVL, ACAP3, ACTG1, ACTN4, ACTR1A, ADAM11, ADAP1, ADCY2, ADD1, ADD3, ADGRG1, ADGRL1, ADGRL3, AGBL4, AGT, AHCYL1, AKAP8L, ALDH2, ALDOC, APC2, APLP1, APMAP, APOE, ARF1, ARF5, ARHGDIA, ARNT2, ARPC4, ARPP19, ATL1, ATN1, ATP1A2, ATP1A3, ATP1B2, ATP2B2, ATP5IF1, ATP5MC2, ATP6V0E2, ATP6V1F, AUP1, AURKAIP1, B2M, BAIAP3, BEX2, BEX3, BMPR2, BNIP3, BRWD1, BSG, C1orf115, CABP1, CACNA1A, CACNA2D1, CACNB2, CADM3, CALM2, CALM3, CALR, CAMK2N1, CAMKK2, CAP2, CAPNS1, CAPZB, CCDC92, CD63, CD81, CDIP1, CDIPT, CDK5R2, CHCHD10, CHRM3, CIRBP, CLDN5, CLIP3, CLPTM1, CLSTN1, CLU, COX7B, COX7C, CPLX1, CRIP2, CRMP1, CRTC1, CRYAB, CSRNP3, CST3, CTSB, CTXN1, CYC1, CYFIP2, DCLK2, DDB1, DGCR2, DHFR, DIRAS1, DOCK4, DPP10, DPP6, DPP7, DTNA, DTNB, EDF1, EEF1A1, EIF1AX, ENTPD6, ERBB4, FAM107A, FAM131A, FAM219A, FAU, FGF12, FGFR3, FKBP2, FLRT2, FMN2, FOXP1, FRMD4A, FSCN1, FTH1, FTL, FUS, FXYD7, GADD45GIP1, GALNT17, GAP43, GDF1, GDI1, GFAP, GLUD1, GNAI2, GNAS, GPC1, GPHN, GPR162, GPR37L1, GPS1, GPS2, GRB2, GSN, GUK1, H3-3B, HAGH, HFM1, HLA-A, HLA-E, HNRNPA1, HNRNPA3, HNRNPDL, HOPX, HPCA, HPCAL1, HS6ST3, HSP90B1, HSPB1, HSPE1, HTRA1, ID2, IFITM2, IFITM3, IGFBP7, INF2, ITM2C, JMJD1C, JPH4, KBTBD11, LAMTOR4, LDB2, LDHA, LGALS1, LRP1, LRPAP1, LRRTM4, LUC7L, LYNX1, MADD, MAGED2, MAP1LC3A, MAP1LC3B, MAP4, MAPK9, MAPRE3, MARCKSL1, MAST3, MAZ, MEF2D, METRN, METTL26, MGST3, MLC1, MRPL41, MRPS21, MT-ATP8, MT-CYB, MT-ND3, MT-ND4, MT1E, MT2A, MYL6, MZT2A, NACA, NAPA, NAT14, NBL1, NDRG2, NDUFA2, NDUFA3, NDUFC1, NEDD8, NF1, NFE2L1, NFIC, NGEF, NLRP1, NME1, NME1-NME2, NPAS3, NPDC1, NPTXR, NRN1, NRSN2, NRXN3, NSG2, NTM, NTRK2, NTRK3, OGDH, OTUB1, PACSIN1, PAK1, PAK3, PALM, PARK7, PCBP1, PCDHGA1, PCSK1N, PDZD2, PFDN2, PHPT1, PHYHIP, PI4KA, PITPNC1, PLCB1, PLEC, PLEKHA5, PLEKHB2, PLEKHM2, PNKD, POLR2L, PPFIA2, PPP1R1B, PPP2R1A, PRDX1, PRKCA, PRXL2A, PTGDS, PTK2B, PTN, PTPA, PTPRF, PTPRG, R3HDM1, RAB11A, RABL6, RACK1, RBFOX2, REX1BD, RGS4, RGS7, RHEB, RNPS1, RPH3A, RPL10, RPL10A, RPL11, RPL12, RPL13, RPL13A, RPL14, RPL15, RPL17-C18orf32, RPL18, RPL18A, RPL19, RPL23, RPL23A, RPL24, RPL26, RPL27A, RPL28, RPL29, RPL30, RPL31, RPL32, RPL35, RPL35A, RPL36, RPL36A, RPL37, RPL37A, RPL38, RPL6, RPL7A, RPL8, RPLP0, RPLP1, RPLP2, RPS10-NUDT3, RPS11, RPS14, RPS15, RPS16, RPS17, RPS18, RPS19, RPS2, RPS20, RPS23, RPS24, RPS25, RPS26, RPS27, RPS3, RPS3A, RPS4X, RPS5, RPS6, RPS7, RPS8, RPS9, RPSA, RUSC2, S100A13, S100B, SAMD8, SCG3, SCN1B, SCRN1, SELENOM, SEPTIN4, SEPTIN5, SERF2, SERPINE2, SGTA, SH3GLB2, SIPA1L1, SKP1, SLC1A2, SLC1A3, SLC20A2, SLC25A6, SLC6A17, SLC6A7, SLC8A2, SLCO5A1, SOD1, SOD2, SORBS1, SPIN1, SPOCK2, SQSTM1, SRI, SRP14, STMN3, STX1A, SUB1, SUGP2, SV2A, SYNPO, TACC1, TAGLN3, TBCB, TCEA2, TCEAL2, TENM2, TIMP3, TMA7, TMBIM6, TMEM132A, TMEM259, TMSB4X, TOM1L2, TOMM7, TPD52L2, TPP1, TPT1, TRMT112, TSC22D1, TSC22D4, TSPYL2, TTYH1, TUBA1B, TUBB2B, TUBB4B, TXN, UBA1, UBXN6, UNC13A, UQCRH, USP11, USP22, VIM, VPS28, VXN, WBP2, WDR82, XRCC6, YWHAE, YWHAQ

Column: media-7.xlsx-L1_NA_vs_Severe-Gene_name
Genes (915): AARS1, ABAT, ABCA3, ABHD12, ABR, ACADVL, ACAP3, ACSL3, ACTB, ACTG1, ACTN1, ACTR1A, ACTR2, ADAP1, ADD1, ADGRB2, AGT, AK5, AKAP11, AKAP8L, ALDOC, ALKBH5, AMPH, ANXA6, AP1M1, AP2A2, AP2M1, AP2S1, APBB1, APC2, APLP1, APLP2, APMAP, APOD, APOE, APOL2, APP, ARF1, ARF3, ARF5, ARHGDIA, ARHGDIG, ARHGEF4, ARHGEF7, ARHGEF9, ARL6IP1, ARL6IP5, ARL8B, ARNT2, ARPC4, ARPP19, ASPNAT, ATF4, ATL1, ATP1A1, ATP1A3, ATP1B1, ATP2A2, ATP2B1, ATP2B2, ATP5F1A, ATP5F1B, ATP5F1D, ATP5F1E, ATP5IF1, ATP5MC1, ATP5MC2, ATP5MC3, ATP5ME, ATP5MF, ATP5MG, ATP5MJ, ATP5MK, ATP5PF, ATP5PO, ATP6AP1, ATP6AP2, ATP6V0A1, ATP6V0B, ATP6V0E2, ATP6V1A, ATP6V1B2, ATP6V1C1, ATP6V1D, ATP6V1E1, ATP6V1F, ATP6V1G2, ATP6V1H, ATP8A1, ATXN10, ATXN7L3, ATXN7L3B, AUP1, AURKAIP1, B2M, B4GAT1, BAG6, BAIAP3, BASP1, BBLN, BCAP31, BEX1, BEX2, BEX3, BEX4, BEX5, BLCAP, BLOC1S1, BMERB1, BNIP3, BRWD1, BSCL2, BSN, C12orf57, C1orf115, C1orf216, CA11, CABP1, CADM3, CALM1, CALM2, CALM3, CALR, CALY, CAMK2B, CAMK2G, CAMK2N1, CAMKK2, CAMKV, CAMTA2, CANX, CAP2, CAPNS1, CASKIN1, CCDC85B, CCDC92, CCK, CCM2, CCT3, CCT7, CCT8, CD63, CD81, CD99L2, CDC42, CDC50A, CDIP1, CDIPT, CDK5R1, CDK5R2, CELSR2, CEND1, CFL1, CHCHD10, CHCHD2, CHGA, CHGB, CHL1, CHN1, CHST1, CIRBP, CIT, CKB, CLCN4, CLIP3, CLPTM1, CLSTN1, CLSTN3, CLTA, CLTB, CLTC, CLU, CNBP, COPA, COPRS, COPS9, COX4I1, COX5A, COX5B, COX6A1, COX6B1, COX6C, COX7A1, COX7A2, COX7A2L, COX7B, COX7C, COX8A, COXFA4, CPLX1, CPLX2, CPT1C, CREG2, CRIP2, CRMP1, CRYAB, CSRNP3, CST3, CTSB, CTXN1, CUTA, CX3CL1, CYC1, CYCS, CYFIP2, CYRIA, DBI, DCLK2, DCTN1, DCTN2, DDB1, DDX17, DDX24, DGCR2, DHCR24, DHFR, DHX30, DIRAS1, DIRAS2, DKK3, DNAJB2, DNAJC5, DNER, DNM1, DNM1L, DOC2A, DPP6, DPP7, DPYSL2, DSE, DSTN, DYNC1H1, DYNLL1, DYNLL2, DYNLRB1, EDF1, EEF1A1, EEF1A2, EEF1B2, EEF1G, EID1, EIF1, EIF1AX, EIF3K, EIF4A2, ELAVL2, ELOB, ENC1, ENO1, ENO2, ENTPD6, EPB41L1, EPB41L3, EPHB6, ERI3, FAIM2, FAM131A, FAM171B, FAM217B, FAM219A, FASN, FAU, FBXL16, FBXO2, FBXO44, FEM1B, FEZ1, FGFR3, FHL1, FIS1, FKBP1A, FKBP2, FKBP8, FLOT1, FRRS1L, FSCN1, FTH1, FUS, FXYD6, FXYD7, G3BP2, GABARAP, GABARAPL1, GABARAPL2, GABBR1, GABBR2, GABRA1, GABRB2, GABRD, GABRG2, GADD45GIP1, GALNT17, GALNT9, GAP43, GAPDH, GAS7, GDA, GDI1, GHITM, GLS, GNAS, GNB1, GNG3, GOLM1, GOT1, GOT2, GPC1, GPI, GPM6A, GPR162, GPR37L1, GPRASP1, GPS1, GPS2, GPX1, GPX4, GRB2, GRIA2, GRIA4, GRINA, GSN, GSTP1, GUCY1B1, GUK1, H3-3B, HABP4, HACD3, HAGH, HCFC1R1, HFM1, HIGD1A, HINT1, HK1, HLA-A, HLF, HNRNPA1, HNRNPA2B1, HNRNPA3, HNRNPC, HNRNPDL, HNRNPK, HNRNPUL2, HOPX, HPCA, HPCAL1, HPCAL4, HSBP1, HSP90AB1, HSP90B1, HSPA13, HSPA8, HSPE1, HSPH1, ID2, IDS, INA, INPP5F, IPCEF1, IQSEC1, ISCU, ITFG1, ITM2B, ITM2C, JPH4, JUND, KBTBD11, KCNAB2, KCNB1, KCNJ3, KCTD2, KIAA0513, KIAA1191, KIDINS220, KIF1A, KIF3A, KIF5C, KIFAP3, KIFC2, KLC1, KLHDC3, KNDC1, LAMTOR4, LDHA, LGALS1, LGI3, LINGO1, LMO3, LMO4, LONRF2, LRPAP1, LUC7L, LY6E, LY6H, LYNX1, MACROH2A1, MADD, MAG, MAGED1, MAGED2, MAP1B, MAP1LC3A, MAP1LC3B, MAP2, MAP2K1, MAPK1, MAPK9, MAPRE3, MARCKS, MARCKSL1, MAST3, MATR3, MAZ, MDH1, MDH2, MEF2D, METRN, METTL26, MGST3, MICOS10, MICOS13, MIF, MLF2, MLLT11, MOAP1, MORF4L1, MORF4L2, MRFAP1, MRFAP1L1, MRPL41, MRPS21, MRTFB, MT1E, MT1X, MT2A, MT3, MTCH1, MTPN, MYL12B, MYL6, MYL6B, MZT2A, MZT2B, NAA38, NACA, NAP1L1, NAP1L2, NAP1L3, NAP1L4, NAPA, NAPB, NAT14, NBL1, NCALD, NCAN, NCDN, NCKAP1, NCKIPSD, NDFIP1, NDFIP2, NDRG3, NDRG4, NDUFA1, NDUFA11, NDUFA13, NDUFA2, NDUFA3, NDUFA5, NDUFAB1, NDUFB1, NDUFB10, NDUFB11, NDUFB2, NDUFB4, NDUFB7, NDUFB8, NDUFB9, NDUFC1, NDUFC2, NDUFS2, NDUFS3, NDUFS5, NDUFS6, NDUFS7, NDUFV1, NECAB1, NEDD8, NEFL, NEFM, NELL2, NENF, NFE2L1, NGEF, NICOL1, NLRP1, NME1, NME1-NME2, NPDC1, NPTN, NPTX1, NPTXR, NRGN, NRN1, NRSN2, NSF, NSG2, NUAK1, NUCKS1, NUCLEOLIN, NUDC, NUDT3, OAT, OAZ1, OCIAD1, OLFM1, OTUB1, P4HTM, PACSIN1, PAFAH1B1, PAFAH1B2, PAK1, PAK3, PARK7, PCBP1, PCDHGA1, PCMT1, PCSK1N, PDE2A, PDP1, PDZD4, PEBP1, PEG3, PFDN2, PFDN5, PFN2, PGK1, PGM2L1, PGRMC1, PHPT1, PHYHIP, PHYHIPL, PI4KA, PIN1, PINK1, PIP4K2B, PITHD1, PJA2, PKM, PLD3, PLEKHB2, PNKD, PNMA1, PNMA2, PNMA8A, PNMA8B, POLR2I, POLR2L, PPIA, PPP1CB, PPP1R1B, PPP2CA, PPP2R1A, PPP3CA, PPP3CB, PRDX1, PRDX2, PRDX5, PREPL, PRKACB, PRKAR1A, PRKAR1B, PRKCZ, PRNP, PRPF19, PRPF8, PRXL2A, PSAP, PSMA7, PSMB1, PSMB4, PSMB5, PSMC3, PSMC5, PSMD3, PSMD4, PTGDS, PTK2B, PTMA, PTMS, PTN, PTOV1, PTPA, PTPRN, PTPRN2, PYGB, RAB11A, RAB11B, RAB2A, RAB3A, RAB3C, RAB6A, RAB6B, RABAC1, RABL6, RAC1, RACK1, RAMP1, RAN, RANGAP1, RAP1GAP, RASD1, RBFOX2, RBX1, RCAN2, REEP2, REEP5, RETREG2, REX1BD, RGS4, RHBDD2, RHEB, RIMS3, RNASEK, RNF11, RNF187, RNPS1, ROGDI, ROMO1, RPH3A, RPL10, RPL10A, RPL11, RPL12, RPL13, RPL13A, RPL14, RPL15, RPL17-C18orf32, RPL18, RPL18A, RPL19, RPL21, RPL22, RPL23, RPL23A, RPL24, RPL26, RPL27A, RPL28, RPL29, RPL3, RPL30, RPL31, RPL32, RPL34, RPL35, RPL35A, RPL36, RPL36A, RPL37, RPL37A, RPL38, RPL4, RPL5, RPL6, RPL7, RPL7A, RPL8, RPL9, RPLP0, RPLP1, RPLP2, RPS10, RPS10-NUDT3, RPS11, RPS12, RPS13, RPS14, RPS15, RPS16, RPS17, RPS18, RPS19, RPS2, RPS20, RPS21, RPS23, RPS24, RPS25, RPS26, RPS27, RPS27A, RPS28, RPS3, RPS3A, RPS4X, RPS5, RPS6, RPS7, RPS8, RPS9, RPSA, RRAGA, RTL8C, RTN1, RTN3, RTN4, RUNDC3A, RUSC2, S100A13, S100A6, S100B, SAMD8, SAP18, SARAF, SCAMP5, SCAND1, SCG3, SCG5, SCN1B, SCN2B, SCN3B, SCOC, SCRN1, SCYL1, SEC62, SELENOH, SELENOM, SELENOW, SEPTIN3, SEPTIN5, SEPTIN7, SERF2, SERINC1, SERINC3, SERPINE2, SERPINI1, SEZ6L2, SGTA, SH3BGRL3, SH3GLB2, SIRPA, SKP1, SLC12A5, SLC22A17, SLC25A3, SLC25A4, SLC25A6, SLC39A10, SLC6A1, SLC6A17, SLC6A7, SLC8A2, SLC9A6, SLCO5A1, SLIRP, SMAP2, SMARCA2, SNAP25, SNCA, SNCB, SNCG, SNN, SNRNP70, SNRPD2, SNRPN, SNU13, SOD1, SOD2, SORL1, SPARCL1, SPCS1, SPIN1, SPINT2, SPOCK2, SPPL3, SPRYD3, SPTAN1, SRP14, SSU72, ST8SIA3, STARD7, STK25, STMN1, STMN2, STMN3, STMN4, STOML1, STUB1, STX1A, STX1B, STXBP1, SUB1, SUGP2, SULT4A1, SUMO2, SUMO3, SV2A, SV2B, SYBU, SYN1, SYN2, SYNGR1, SYNGR3, SYNJ1, SYNPO, SYNPR, SYP, SYT1, SYT11, SYT13, SYT4, TAGLN3, TAX1BP1, TBCB, TBR1, TCEA2, TCEAL2, TCEAL4, TCF25, TERF2IP, THRA, THY1, TIMP2, TIMP3, TM2D3, TM9SF2, TMA7, TMEM130, TMEM132A, TMEM151B, TMEM160, TMEM259, TMEM59, TMEM59L, TMEM9, TMSB10, TMSB4X, TMX4, TNK2, TOLLIP, TOMM20, TOMM7, TPD52, TPI1, TPM3, TPPP, TPRG1L, TPT1, TRIM37, TRIR, TRMT112, TSC22D1, TSPAN3, TSPAN7, TSPYL1, TSPYL2, TSPYL4, TTC9B, TTYH1, TUBA1A, TUBA1B, TUBA4A, TUBB, TUBB2A, TUBB4A, TUBB4B, TUFM, TXN, UBA1, UBA52, UBB, UBC, UBE2V2, UBL5, UBQLN2, UBXN6, UCHL1, UQCR10, UQCR11, UQCRB, UQCRC1, UQCRH, UQCRQ, UROS, USP11, USP22, VAMP2, VAPA, VCP, VDAC1, VDAC3, VPS28, VPS35, VSNL1, VSTM2L, VXN, WASF1, WASL, WBP2, WDR47, WDR82, XRCC6, YPEL3, YPEL5, YWHAB, YWHAE, YWHAG, YWHAH, YWHAQ, YWHAZ, ZBTB18, ZFAND5, ZFTRAF1, ZNF428, ZNF483

Column: media-7.xlsx-L1_Moderate_vs_NA-Gene_name
Genes (162): ACOT7, ADD2, AK5, APP, ARHGAP21, ATP6AP1, ATP6V0B, ATP6V0D1, ATP6V1A, B4GAT1, BAIAP2, BCAS1, CCNI, CELF4, CHGA, CKB, CLDN11, CNRIP1, CNTN2, COPRS, COX5A, COX7A1, COXFA4, CPE, CSDE1, CSRP1, CTSD, DCTN1, DCTN2, DHCR24, DIP2B, DIRAS2, DKK3, DLG1, DMTN, DNM1, DPYSL2, DYNC1LI2, EDIL3, EEF1A2, EFHD1, EFR3A, ERBIN, G3BP2, GDA, GFOD1, GLS, GPR155, GRIN1, H1-10, H2AZ2, HIPK2, HLF, HPCAL4, HSPA12A, HSPH1, IGSF8, IP6K1, IRS2, KCNJ3, KHDRBS3, KIAA0930, KIF3C, LAMP2, LANCL1, LGI3, LMO3, LMTK1, LRP1B, LY6H, LZTS3, MAP2K4, MAP7D1, MAPK8IP2, MBNL2, MLF2, MOAP1, MT-CO1, MT-ND6, MTURN, MYO5A, NAA38, NAP1L2, NAPB, NCAM2, NCDN, NCOA7, NDUFA10, NDUFAB1, NEFL, NEFM, NPTN, NPTX1, NSF, OPCML, PCMT1, PFKP, PINK1, PIP4K2A, PLP1, PNPLA6, PPM1K, PPP3R1, PRKCZ, PRUNE2, PSMC5, PTPRK, QDPR, QKI, RAB3A, RAB6B, RABAC1, RALYL, RAPGEF5, RASD1, RCN2, REEP5, RETREG2, RNF130, RNF187, RTN1, RTN3, SCD, SELENOP, SERINC1, SESN1, SH3GL2, SLC17A7, SLC24A2, SLC25A4, SLC38A2, SLC44A1, SLC4A10, SORT1, SPAG9, SPP1, STMN4, SYN2, SYNPR, SYT1, SYT13, SYT4, SYT7, TBR1, TEF, TF, TMEM245, TMOD2, TPPP, TPRG1L, TRIM37, TSC22D3, TUBA1A, TUBA4A, TUBB4A, UCHL1, UQCRC1, YPEL5, YWHAB, YWHAG, YWHAH, ZNF483
